Paper: PMC5153653
Source: Rummagene, which extracts columns of genes from supplementary tables. Genes are given as human symbols even where the study used another organism, and not in the table's order.

Column: srep38869-s2.xls-Age-related-Annotation
Caption: Supplementary Dataset 1
Genes (176): TRIM33, SNUPN, RPS16, CYP27A1, GPR179, PRKCG, LGMN, CYP4B1, IER2, PTH2R, MANF, IL6ST, TAL1, APCDD1L, AJUBA, SLC7A7, SMUG1, TMEFF2, KLK4, NFKBIB, MGAT1, ZNF526, NUP62, RDH12, PPP5C, PRKCD, ZNF566, LSR, PITPNA, PSMC3IP, SNAP47, CCT6A, CES1, AGT, BTC, SNRNP70, CNNM2, DVL2, CTSB, TMEM161B, C1S, FBXO31, SLC8A2, GRAMD1A, FGF1, EDN3, GINS3, ZWILCH, PSMB11, BUD13, TPM4, SMG7, NEFM, SLC27A4, MED11, BATF, RCN3, NLRX1, ACTN4, COL3A1, ACSM1, ENPP5, MOCS2, BLMH, CHRD, CDKL4, HNRNPA1L2, SEC23IP, SLC25A33, MYG1, ATP6V0A1, AKR1A1, ITIH3, BOD1L1, PAPPA2, ARL8B, MPZ, DENND1C, PGAP3, CTTN, NDUFB7, PEG10, C4A, HAUS5, SPRY2, PDRG1, TMEM53, DAXX, GRIPAP1, EIF4A3, SLC38A4, SCN11A, KCNQ4, LDHA, HM13, CMC1, PLA1A, STX2, CRLF3, CRK, IGFBP6, FCER1G, TP53INP1, SLC17A7, H1-0, INSIG2, ALX3, DERL1, SLCO4C1, NSF, KIFC1, SPRR4, PKD2L1, SBSN, GPC3, SAG, CDH24, SNX27, STYXL1, UBR3, SIRPA, BCORL1, DHX33, SDR9C7, OXSR1, NDEL1, XRCC1, SYNGAP1, MAMLD1, COLGALT2, COL1A1, KLHL38, GLYAT, RABAC1, SOCS5, OCIAD2, DDX20, HIPK2, MTF2, SLC4A8, SCFD2, GABARAPL2, UBL7, TOX4, RNFT2, ADRM1, FRYL, MRPL10, ZNF462, JMJD4, ESD, TREML2, CCKBR, CCT5, TMEM100, PAH, SEMA3D, HAUS8, G6PC3, CD1E, GDF11, GAL3ST4, ATP5F1B, COXFA4, CHPT1, PTGFRN, ZNF524, ALOX15, GCN1, BCL2L12, CYP1A2, AMACR, GNG8, SPRR3, KLHDC3, TBCEL

Column: srep38869-s3.xls-Cloning-related-Annotation
Caption: Supplementary Dataset 2
Genes (42): CTTN, KCND1, IGFBP6, MAD2L1BP, ZWILCH, CRLF3, TMEM100, HIPK2, ALOX15, MAPK15, KLHDC3, KIR3DS1, DVL2, DDX20, CCKBR, GABARAPL2, C1S, ZNF524, ENPP5, CYP4B1, ZNF260, GPR179, RDH12, PCDHGA5, SOCS5, DENND1C, BTNL9, BOD1L1, KIR3DL2, TCF7L2, UBR3, SLC8A2, ART5, JMJD4, GRIPAP1, MPHOSPH6, EIF4A3, CD163L1, RPS16, ZNF566, SMUG1, POLA2
